Paper: PMC7335171
Source: Rummagene, which extracts columns of genes from supplementary tables. Genes are given as human symbols even where the study used another organism, and not in the table's order.

Column: 41467_2020_17129_MOESM4_ESM.xlsx-Figure_2c-Fold_change_relative_to_the_average_of_untreated_samples
Genes (6): SMG5, SMG7, SMG8, SMG9, UPF2, UPF3B
